Paper: PMC5978059
Gene lists read by software from the paper's tables and supplementary files (Rummagene). Names were converted to human gene symbols, whatever the organism studied; row order is not kept.

Column: materials-11-00682.nxml--Table_3
Caption: except for IL-2 when using HES 200/0.5 and after skin trauma by catheter insertion (**Table 3**)  Cytokine concentrations plotted as the area under the curve (pg/mL/m2) for insertion and UVB irradiationUVB IrradiationIL-2IL-6IL-8TNF-αIL-10IP-10MCP-1Catheter insertion
Genes (5): CCL2, CXCL10, IL10, IL2, IL6
